Paper: PMC9408421
Source: Rummagene, which extracts columns of genes from supplementary tables. Genes are given as human symbols even where the study used another organism, and not in the table's order.

Column: genes-13-01445.nxml--ABA; genes-13-01445.nxml--Cold; genes-13-01445.nxml--Heat; genes-13-01445.nxml--Salt; genes-13-01445.nxml--Drought; and 1 more
Caption: gene and calculates the geometric mean of its weight to obtain a comprehensive ranking (**Table 3**)  Comprehensive rankings of fourteen candidate reference genes calculated using RefFinderCACSPPP2R1BCYPA3EF1AGAPDHTIPRLFBXO6LTCTPUBIACT1EIF4A1TUBA1AABCG11LTUBB3
Genes (8): TIPRL TUBB3 GAPDH EIF4A1 TUBA1A TRAF3IP2 PPP2R1B TPT1
